Paper: PMC11616498
Gene lists read by software from the paper's tables and supplementary files (Rummagene). Names were converted to human gene symbols, whatever the organism studied; row order is not kept.

Column: mmc2.pdf-0-DO
Genes (13): HBD, ERN1, LRP1, HSPB1, ACTN1, CAP1, PRDX2, ALDOA, CD248, HSPA8, PEBP4, C1RL, HBB

Column: mmc2.pdf-1-Unnamed_0
Genes (12): ILK, PECAM1, PRDX6, PARVB, WDR1, VCL, TPM4, MYL6, FERMT3, RTN4, LIMS1, P4HB
